Gene lists read by software from the paper's tables and supplementary files (Rummagene). Names were converted to human gene symbols, whatever the organism studied; row order is not kept.

Genes (6): MCM3, MCM6, MCM7, MCM5, MCM2, MCM4
Column: 12870_2017_Article_1188.nxml--Functional_Annotation
Caption: terms related to DNA replication identified twelve minichromosome maintenance (MCM) family protein genes (Table **2**)  Minichromosome maintenance (MCM) genes with increased expression under elevated temperatureMCM7MCM3MCM2MCM6MCM4MCM5

Paper: PMC5727933
